Gene lists read by software from the paper's tables and supplementary files (Rummagene). Names were converted to human gene symbols, whatever the organism studied; row order is not kept.

Genes (6): GAPDH, ITIH2, CDH10, CYTL1, MAGEA11, GCG
Column: Table_1.xlsx-S3-Primer_name
Caption: the characteristics of GC patients in the four cohorts described above are shown in **Table S1**  The summarized clinical characteristics of GC cohorts used in this study  Click here for additional data file

Genes (5): MAGEA11, CYTL1, GCG, ITIH2, CDH10
Column: Table_1.xlsx-S7-gene

Paper: PMC9309259
